Source: Rummagene, which extracts columns of genes from supplementary tables. Genes are given as human symbols even where the study used another organism, and not in the table's order.

Genes (297): ABAT, ACACB, ACKR3, ADAMTSL1, ADK, ADRB1, ADRB2, AFAP1L2, AIF1L, AKR1C3, ALG10, AMDHD1, AMIGO2, ANGPT1, ANTXR2, ANXA1, ARHGAP26, ARL6IP1, ARRDC4, ARSL, AXL, B4GALT1, BICDL1, BIVM, BMPER, C16orf46, C7orf57, CAMK2N1, CAMTA1, CCDC152, CCDC50, CCDC81, CD59, CDC42EP3, CDC42SE1, CDK17, CEP72, CFL1, CLEC4E, CLIC2, CLTA, CNTLN, COCH, COG3, COL11A1, COL12A1, COL1A2, COL4A6, COL6A3, CORO2B, COXFA4L3, CREBZF, CRHBP, CRISPLD1, CRYAB, CRYBG1, CSPG4, CTSZ, CUL4A, CXCR4, CYB5A, CYB5B, CYP27B1, CYTL1, DDIT4L, DDX43, DDX60L, DIPK1A, DMKN, DNER, DPF3, DPP4, DPYD, DST, DUSP4, DYNC2LI1, EFEMP1, EML1, EPHA4, EPHB1, ERCC4, EREG, ERFE, ETNK1, EVI2A, EVI2B, F2RL2, FAHD1, FAM135A, FAM204A, FAT3, FBXO32, FGFR2, FKBP11, FKBP1A, FLI1, FLRT2, FOLR1, FPR1, FRMD4A, GABBR2, GATA3, GCNT3, GIMAP2, GLDC, GNG4, GPAT3, GPRC5A, GPRC5B, GRK5, GSPT1, H2AC11, HCFC2, HNF4G, HOXA10, HOXD10, HOXD11, HPCAL1, HS6ST2, HSPB2, IDS, IER5, IFI27, IFIT1, IFIT2, IFIT3, IFITM1, IGDCC4, IL7R, INPP4B, INPP5A, INPP5F, IP6K3, ISG20, ITGA2, ITGB6, ITGBL1, JPH1, KCNJ8, KCNMA1, KCNQ5, KIAA1549L, KIRREL3, KITLG, KLF5, KLF8, KLHDC1, LAMA4, LCN2, LEF1, LIFR, LMBRD2, LRCH2, LRRC17, LRRN3, LUM, LY6K, LYPD1, MAB21L1, MACROD2, MAL2, MDGA2, MECOM, MEIS1, MEST, MFAP3L, MMP16, MMP19, MPZL2, MRI1, MRPL43, MSX2, MTMR1, NDE1, NDP, NFATC2IP, NHLRC2, NMT2, NMU, NOSIP, NOX4, NPFFR2, NR3C2, NRCAM, NRG1, NRN1, NTN4, OASL, OGDHL, PAK2, PCDH7, PCDHB5, PDE4C, PDE7B, PDZK1IP1, PEAR1, PEX13, PGBD5, PGM5, PHACTR2, PHLDB2, PLEKHA7, PNKD, PPP1R14C, PREX2, PRR16, PRSS21, PRSS23, PRUNE2, PSPH, PTGER4, PTGFR, PTX3, RAD52, RBBP6, RBM24, RGCC, RGMB, RGS7, RIC1, RIPOR3, RNASET2, RNF144B, RNF213, RPL27A, RPUSD3, RRAD, RSAD2, RUNX1T1, SAA1, SAA4, SAMD9, SATB2, SEC61A1, SEL1L3, SELENOP, SEMA3A, SERPINA1, SERPINB2, SFRP1, SH3RF2, SIGIRR, SIX1, SLC4A4, SLC8A1, SLCO1A2, SLITRK4, SMG1, SMIM11, SNRNP25, SORBS1, SOS1, SOX4, SPMIP8, SRGN, ST3GAL6, STXBP5L, TAGLN, TCEAL7, TCF21, TFAP2A, THSD4, THY1, TLCD5, TLR4, TMEFF2, TMEM107, TMEM158, TNFRSF11B, TNFSF10, TNNT1, TOX, TOX2, TOX3, TPD52L1, TRHDE, TRIM14, TRIM55, TSPYL4, TSR3, TTC39A, TWIST1, TXK, UBA6, VASH2, VCAN, VEPH1, VMA21, WDR72, WNT5A, WNT5B, ZEB1, ZFPM2, ZMAT1, ZNF132, ZNF320, ZNF804A
Column: 41467_2020_14729_MOESM3_ESM.xlsx-Supplementary_Data_1-Ensembl
Caption: MMA. Mantra elucidates genome-wide targetable candidates by systematically matching disease gene signature (Supplementary Fig. **1**)  Supplementary Data 1

Genes (335): ABAT, ACACB, ACKR3, ADAMTSL1, ADK, ADRB1, ADRB2, AFAP1L2, AIF1L, AKR1C3, ALG1, ALG10, AMDHD1, AMIGO2, ANGPT1, ANTXR2, ANXA1, AOX1, APOL1, APOL6, ARAF, ARHGAP26, ARL6IP1, ARRDC4, ARSL, AXL, B4GALT1, BICDL1, BIVM, BLID, BMPER, C16orf46, C6orf141, C7orf57, CAMK2N1, CAMTA1, CCDC152, CCDC32, CCDC50, CCDC81, CCL5, CD59, CDC42EP3, CDC42SE1, CDK17, CEP72, CFL1, CLEC4E, CLIC2, CLTA, CNTLN, COCH, COG3, COL11A1, COL12A1, COL1A2, COL4A6, COL6A3, CORO2B, COXFA4L3, CREBZF, CRHBP, CRISPLD1, CRYAB, CSPG4, CTAGE9, CTSZ, CUL4A, CXCR4, CYB5A, CYB5B, CYB5R2, CYP27B1, CYTL1, DCAF12L2, DDIT4L, DDX43, DDX60L, DIPK1A, DMKN, DNER, DPF3, DPP4, DPYD, DST, DUSP4, DYNC2LI1, EFEMP1, EIF2AK4, EML1, EMSY, EPHA4, EPHB1, ERCC4, EREG, ERFE, ETNK1, EVI2A, EVI2B, F2RL2, F3, FAHD1, FAM135A, FAM204A, FAT3, FGFR2, FKBP10, FKBP11, FKBP1A, FLI1, FLRT2, FOLR1, FOXC2, FPR1, FRMD4A, GABBR2, GATA3, GCNT3, GDPD1, GIMAP2, GLDC, GNG4, GPRC5A, GPRC5B, GRK5, GSPT1, H2AC11, H2AJ, HCFC2, HNF4G, HNRNPA1L2, HOXA10, HOXD10, HOXD11, HPCAL1, HS6ST2, HSD17B12, HSPB2, IDS, IER5, IFI27, IFI44, IFIT1, IFIT2, IFIT3, IFITM1, IGDCC4, IL7R, INPP4B, INPP5A, INPP5F, INTS4, IP6K3, ISG20, ITGA2, ITGB3, ITGB6, ITGBL1, JPH1, KCNJ8, KCNMA1, KCNQ5, KIAA1549L, KIRREL3, KITLG, KLF5, KLF8, KLHDC1, LAMA4, LCN2, LEF1, LIFR, LMBRD2, LRCH2, LRRC17, LRRN3, LUM, LY6K, LYPD1, MAB21L1, MACROD2, MAL2, MCTP2, MDGA2, MECOM, MEIS1, MEST, MFAP3L, MMP16, MMP19, MOSMO, MPHOSPH6, MPZL2, MRI1, MRPL43, MSX2, MTMR1, NDE1, NDP, NEFL, NFATC2IP, NHLRC2, NMT2, NMU, NOSIP, NOX4, NPFFR2, NR3C2, NRCAM, NRG1, NRN1, NTN4, OAS3, OASL, OGDHL, PAK2, PALM2AKAP2, PCDH7, PCDHB5, PDE4C, PDE7B, PDZK1IP1, PEAR1, PEX13, PGBD5, PGM5, PHACTR2, PHLDB2, PLEKHA7, PNKD, PPP1R14C, PPP4R3B, PREX2, PRR16, PRSS21, PRSS23, PRUNE2, PSPH, PTGER4, PTGFR, PTX3, RAD52, RBBP6, RBM24, RGCC, RGMB, RGS7, RIC1, RIPOR3, RNASET2, RNF144B, RNF213, RPL27A, RPUSD3, RRAD, RSAD2, RUNX1T1, SAA4, SALL3, SAMD9, SATB2, SEC61A1, SEL1L3, SELENOP, SEMA3A, SERPINA1, SERPINB2, SFRP1, SH3RF2, SIGIRR, SIX1, SLC4A4, SLC8A1, SLCO1A2, SLITRK4, SMG1, SMIM11, SNRNP25, SORBS1, SOS1, SOX4, SPESP1, SPMIP8, SRGN, ST3GAL6, STXBP5L, TAGLN, TAS2R14, TCEAL7, TCF21, TFAP2A, THSD4, THY1, TLCD5, TLR4, TMEFF2, TMEM107, TMEM158, TMEM200A, TNFRSF11B, TNFSF10, TNNT1, TOX, TOX2, TOX3, TPD52L1, TRHDE, TRIM14, TRIM55, TSLIG3A, TSPYL4, TSR3, TTC39A, TWIST1, TWIST2, TXK, TXNIP, UBA6, UQCRC2, VASH2, VCAN, VEPH1, VMA21, WDR72, WNT5A, WNT5B, YBEY, ZEB1, ZFPM2, ZMAT1, ZNF132, ZNF320, ZNF568, ZNF578, ZNF804A
Column: 41467_2020_14729_MOESM3_ESM.xlsx-Supplementary_Data_1-Gene_Symbol
Caption: MMA. Mantra elucidates genome-wide targetable candidates by systematically matching disease gene signature (Supplementary Fig. **1**)  Supplementary Data 1

Paper: PMC7033137
